Paper: PMC12453895
Source: Rummagene, which extracts columns of genes from supplementary tables. Genes are given as human symbols even where the study used another organism, and not in the table's order.

Column: TBED2025-8440800.nxml-Table_1-Primer_name
Genes (8): GAPDH, STAT2, IFNAR1, JAK1, IRF9, STAT1, IFIT1, ISG15
